Paper: PMC11295111 (part 3 of 3)
Source: Rummagene, which extracts columns of genes from supplementary tables. Genes are given as human symbols even where the study used another organism, and not in the table's order.

Column: NIHMS2004230-supplement-Supplementary_Table_S4.xlsx-DEG_list_for_all_cell_clusters-Immune_1
Genes (98): A2M, ACSL1, ACTR2, ANXA1, AP1S2, ARHGDIB, ARPC1B, ATP1B3, BIRC3, C5AR1, CCL3, CCL4, CD14, CD74, CD83, CFLAR, CH25H, CMTM6, CPVL, CSF1R, CST3, CTSC, CTSS, CTSZ, CXCL16, CXCL2, CXCL3, CXCL8, CYBA, DAB2, DBI, DUSP2, DUSP6, ELF1, FGL2, G0S2, GLIPR1, GNA13, GPR183, GRN, HLA-A, HLA-B, HLA-DPA1, HLA-DPB1, HLA-DRA, HLA-DRB1, HLA-DRB5, IER3, IL18, INSIG1, KCTD12, KDM6B, KLF6, LCP2, LPAR6, LYVE1, MAF, MAFB, MAN1A1, MAP3K8, MARCKS, MSR1, NABP1, NAMPT, NFKB1, NFKBIA, NFKBIZ, NR4A2, OGFRL1, PDE4B, PFKFB3, PLAUR, PMAIP1, PTGS2, PTPRE, RASGEF1B, RBM47, RGS1, RGS10, RILPL2, RNASE1, SAMHD1, SAT1, SDCBP, SERPINB9, SGK1, SH3BGRL3, SLC1A3, SMAP2, SOD2, SRGN, STK17B, TMSB4X, TNFAIP3, TNFRSF1B, TPM3, TYROBP, VAMP8

Column: NIHMS2004230-supplement-Supplementary_Table_S7.xlsx-GWAS_Markers-Marker
Genes (70): ABCA10, ADARB2, ADGB, ADGRV1, ADRA2C, ARID3B, ASXL3, BRCA1, BRIP1, BSG, CACNA1A, CALHM3, CARD11, CCDC170, CCDC80, CDC14C, CMIP, COL12A1, DCUN1D2, DUSP10, EIF3H, EIF4G3, FANCE, FRMPD2, GABRG3, GALNT17, GK2, GLI3, GPC5, GPNMB, GRIN2D, HS6ST3, IFNL3, JAZF1, LMNA, LRRC47, MAST4, MECOM, MSI1, MSI2, MTHFD1, MTUS2, NCAM2, NCLN, PBX3, POU2AF1, PPARA, PRPSAP1, PSMD13, PTPRG, RFLNA, RND3, SEPTIN5, SEPTIN7, SGCG, SLCO4C1, SMPD3, SNTG1, SORBS2, STK33, SYNJ2, TACC2, TLE1, TMTC1, TTC28, TTLL10, UBE2G1, UPF3B, ZFHX3, ZFP90

Column: NIHMS2004230-supplement-Supplementary_Table_S7.xlsx-GWAS_Markers-Gene
Genes (67): ABCA10, ADARB2, ADGB, ADGRV1, ADRA2C, ARID3B, ASXL3, BRCA1, BRIP1, BSG, CACNA1A, CARD11, CCDC170, CCDC80, CDC14C, CMIP, COL12A1, DCUN1D2, DUSP10, EIF3H, EIF4G3, FANCE, FRMPD2, GABRG3, GALNT17, GK2, GLI3, GPNMB, GRIN2D, HS6ST3, IFNL3, JAZF1, LMNA, LRRC47, MAST4, MECOM, MSI1, MSI2, MTHFD1, MTUS2, NCAM2, NCLN, PBX3, POU2AF1, PPARA, PRPSAP1, PSMD13, PTPRG, RFLNA, RND3, SEPTIN5, SEPTIN7, SGCG, SLCO4C1, SMPD3, SORBS2, STK33, SYNJ2, TACC2, TLE1, TMTC1, TTC28, TTLL10, UBE2G1, UPF3B, ZFHX3, ZFP90

Column: NIHMS2004230-supplement-Supplementary_Table_S7.xlsx-aging_markers-Gene
Genes (60): ANG, AREG, ATM, CCL13, CCL16, CCL26, CCL3, CCL8, CDKN1A, CDKN2A, CSF2, CXCL1, CXCL12, CXCL2, CXCL3, CXCL8, CXCR2, DNMT1, EGF, EGFR, FAS, FGF2, FGF7, FN1, HGF, HRG, ICAM1, ICAM3, IGFBP2, IGFBP3, IGFBP4, IGFBP6, IGFBP7, IL13, IL15, IL1A, IL1B, IL6, IL6ST, IL7, KITLG, MIF, MMP1, MMP10, MMP12, MMP13, MMP14, MMP3, MMP9, PIGF, PLAT, PLAU, PLAUR, SERPINE1, TIMP1, TIMP2, TNFRSF10C, TNFRSF11B, TNFRSF1A, VEGFA

Column: NIHMS2004230-supplement-Supplementary_Table_S9.xlsx-Fig4A_Isthmus_p-value-gene_a; NIHMS2004230-supplement-Supplementary_Table_S9.xlsx-Fig4A_Isthmus_log2_Mean-gene_a; NIHMS2004230-supplement-Supplementary_Table_S9.xlsx-Fig4A_Ampulla_p-value-gene_a; NIHMS2004230-supplement-Supplementary_Table_S9.xlsx-Fig4A_Ampulla_log2_Mean-gene_a; NIHMS2004230-supplement-Supplementary_Table_S9.xlsx-Fig4A_Fimbriae_p-value-gene_a; and 1 more
Genes (15): CD44, CD46, CD74, EGFR, EPHA1, EPHA2, EPHB2, EPHB4, EPHB6, FGF18, FGF2, FGF7, MIF, WNT2, WNT5A

Column: NIHMS2004230-supplement-Supplementary_Table_S9.xlsx-Fig4A_Isthmus_p-value-gene_b; NIHMS2004230-supplement-Supplementary_Table_S9.xlsx-Fig4A_Isthmus_log2_Mean-gene_b; NIHMS2004230-supplement-Supplementary_Table_S9.xlsx-Fig4A_Ampulla_p-value-gene_b; NIHMS2004230-supplement-Supplementary_Table_S9.xlsx-Fig4A_Ampulla_log2_Mean-gene_b; NIHMS2004230-supplement-Supplementary_Table_S9.xlsx-Fig4A_Fimbriae_p-value-gene_b; and 1 more
Genes (11): ANTXR1, APP, COPA, EFNA5, EFNB1, FGFR2, FZD1, FZD3, JAG1, MIF, TNFRSF14

Column: NIHMS2004230-supplement-Supplementary_Table_S9.xlsx-Fig4B_Ovary_p-value-gene_a; NIHMS2004230-supplement-Supplementary_Table_S9.xlsx-Fig4B_Ovary_log2_Mean-gene_a
Genes (7): CCL4, DPP4, IL1B, PDGFA, PDGFB, PGRMC2, TNF

Column: NIHMS2004230-supplement-Supplementary_Table_S9.xlsx-Fig4B_Ovary_p-value-gene_b; NIHMS2004230-supplement-Supplementary_Table_S9.xlsx-Fig4B_Ovary_log2_Mean-gene_b
Genes (6): ADRB2, CCL4L2, CXCL9, PDGFRA, SLC7A1, VSIR

Column: NIHMS2004230-supplement-Supplementary_Table_S9.xlsx-Fig4D_O-F_interaction_log2_Mean-gene_a; NIHMS2004230-supplement-Supplementary_Table_S9.xlsx-Fig4D_F-O_p-value-gene_a
Genes (5): CCL4, CCL4L2, FGFR2, PDGFA, PDGFB

Column: NIHMS2004230-supplement-Supplementary_Table_S11.xlsx-Isthmus-gene; NIHMS2004230-supplement-Supplementary_Table_S11.xlsx-Ampulla-gene_1
Genes (795): AHR, AHRR, AIRE, ALX1, ALX3, ALX4, AP5Z1, AR, ARID2, ARID3A, ARID3B, ARID3C, ARID5A, ARID5B, ARNT, ARNT2, ARX, ASCL1, ASCL2, ATF1, ATF2, ATF3, ATF4, ATF5, ATF6, ATF6B, ATF7, ATOH1, ATOH7, ATOH8, BACH1, BACH2, BARHL1, BARHL2, BARX1, BARX2, BATF, BATF3, BBX, BCL11A, BCL11B, BCL6, BCL6B, BHLHA15, BHLHE22, BHLHE23, BHLHE40, BHLHE41, BMAL1, BMAL2, BPTF, BRCA1, BSX, CBFB, CDC5L, CDX1, CDX2, CDX4, CEBPA, CEBPB, CEBPD, CEBPE, CEBPG, CEBPZ, CENPB, CIC, CLOCK, CPEB1, CREB1, CREB3, CREB3L1, CREB3L2, CREB3L3, CREB3L4, CREB5, CREM, CRX, CTCF, CTCFL, CUX1, CUX2, CXXC1, DBP, DBX2, DDIT3, DLX1, DLX2, DLX3, DLX4, DLX5, DLX6, DMBX1, DMRT1, DMRT2, DMRT3, DMRTA2, DMRTC2, DNMT1, DPRX, DRGX, DUX1, DUX3, DUX4, DUXA, E2F1, E2F2, E2F3, E2F4, E2F5, E2F6, E2F7, E2F8, E4F1, EBF1, EGR1, EGR2, EGR3, EGR4, EHF, ELF1, ELF2, ELF3, ELF4, ELF5, ELK1, ELK3, ELK4, EMX1, EMX2, EN1, EN2, ENO1, EOMES, EP300, EPAS1, ERF, ERG, ESR1, ESR2, ESRRA, ESRRB, ESRRG, ESX1, ETS1, ETS2, ETV1, ETV2, ETV3, ETV4, ETV5, ETV6, ETV7, EVX1, EVX2, FERD3L, FEV, FEZF1, FEZF2, FIGLA, FLI1, FOS, FOSB, FOSL1, FOSL2, FOXA1, FOXA2, FOXA3, FOXB1, FOXB2, FOXC1, FOXC2, FOXD1, FOXD2, FOXD3, FOXD4, FOXD4L1, FOXD4L3, FOXD4L4, FOXD4L5, FOXD4L6, FOXE1, FOXE3, FOXF1, FOXF2, FOXG1, FOXH1, FOXI1, FOXI2, FOXJ1, FOXJ2, FOXJ3, FOXK1, FOXK2, FOXL1, FOXL2, FOXM1, FOXN2, FOXN3, FOXO1, FOXO3, FOXO4, FOXO6, FOXP1, FOXP2, FOXP3, FOXP4, FOXQ1, FOXS1, FUBP1, GABPA, GATA1, GATA2, GATA3, GATA4, GATA5, GATA6, GBX1, GBX2, GCM1, GCM2, GFI1, GFI1B, GLI1, GLI2, GLI3, GLIS1, GLIS2, GLIS3, GMEB1, GMEB2, GRHL1, GSC, GSC2, GSX1, GSX2, HAND1, HAND2, HBP1, HDX, HES1, HES2, HES4, HES5, HES7, HESX1, HEY1, HEY2, HEYL, HHEX, HIC1, HIC2, HIF1A, HINFP, HIVEP1, HIVEP2, HIVEP3, HLF, HLTF, HLX, HMBOX1, HMG20B, HMGA1, HMGA2, HMX1, HMX2, HMX3, HNF1A, HNF1B, HNF4A, HNF4G, HOMEZ, HOXA1, HOXA11, HOXA13, HOXA2, HOXA3, HOXA4, HOXA5, HOXA6, HOXA7, HOXA9, HOXB1, HOXB13, HOXB2, HOXB3, HOXB4, HOXB5, HOXB6, HOXB7, HOXB8, HOXB9, HOXC10, HOXC11, HOXC12, HOXC13, HOXC5, HOXC6, HOXC8, HOXC9, HOXD1, HOXD10, HOXD11, HOXD12, HOXD13, HOXD3, HOXD4, HOXD8, HOXD9, HSF1, HSF2, HSF4, HSFY1, HSFY2, ID1, ID2, ID3, ID4, IKZF1, IKZF4, INSM1, IRF1, IRF2, IRF3, IRF4, IRF5, IRF6, IRF7, IRF8, IRF9, IRX1, IRX2, IRX3, IRX4, IRX5, IRX6, ISL1, ISL2, ISX, JDP2, JUN, JUNB, JUND, KDM2B, KLF1, KLF10, KLF11, KLF12, KLF13, KLF14, KLF15, KLF16, KLF2, KLF3, KLF4, KLF5, KLF6, KLF7, KLF8, KLF9, KMT2A, LBX1, LBX2, LCOR, LEF1, LHX1, LHX2, LHX3, LHX4, LHX5, LHX6, LHX8, LHX9, LIN54, LMO2, LMX1A, LMX1B, LYL1, MAF, MAFA, MAFB, MAFF, MAFG, MAFK, MAX, MAZ, MBD2, MECOM, MECP2, MEF2A, MEF2B, MEF2C, MEF2D, MEIS1, MEIS2, MEIS3, MEOX1, MEOX2, MESP1, MESP2, MGA, MITF, MIXL1, MLX, MLXIP, MLXIPL, MNT, MNX1, MSC, MSX1, MSX2, MTF1, MXI1, MYB, MYBL1, MYBL2, MYC, MYCL, MYCN, MYF5, MYF6, MYOD1, MYOG, MYPOP, MYRF, MZF1, NAIF1, NANOG, NANOGP8, NEUROD1, NEUROD2, NEUROD4, NEUROD6, NEUROG1, NEUROG2, NEUROG3, NFAT5, NFATC1, NFATC2, NFATC3, NFATC4, NFE2, NFE2L1, NFE2L2, NFE2L3, NFIA, NFIB, NFIC, NFIL3, NFIX, NFKB1, NFKB2, NFYA, NFYB, NFYC, NHLH1, NHLH2, NKX1-2, NOBOX, NOTO, NPAS1, NPAS2, NPAS3, NPAS4, NR0B1, NR1D1, NR1D2, NR1H2, NR1H3, NR1H4, NR1I2, NR1I3, NR2C1, NR2C2, NR2E1, NR2E3, NR2F1, NR2F2, NR2F6, NR3C1, NR3C2, NR4A1, NR4A2, NR4A3, NR5A1, NR5A2, NR6A1, NRF1, NRL, OLIG1, OLIG2, OLIG3, ONECUT1, ONECUT2, ONECUT3, OSR1, OSR2, OTP, OTX1, OTX2, OVOL1, PATZ1, PAX1, PAX2, PAX3, PAX4, PAX5, PAX6, PAX7, PAX8, PAX9, PBX1, PBX2, PBX3, PBX4, PDX1, PGR, PHOX2A, PHOX2B, PITX1, PITX2, PITX3, PKNOX1, PKNOX2, PLAG1, PLAGL1, POU1F1, POU2F1, POU2F2, POU2F3, POU3F1, POU3F2, POU3F3, POU3F4, POU4F1, POU4F2, POU4F3, POU5F1, POU5F1B, POU6F1, POU6F2, PPARA, PPARD, PPARG, PRDM1, PRDM16, PRDM4, PROP1, PROX1, PRRX1, PRRX2, PTF1A, PURA, RARA, RARB, RARG, RAX, RAX2, RBPJ, REL, RELA, RELB, REST, RFX1, RFX2, RFX3, RFX4, RFX5, RFX6, RFX7, RFX8, RHOXF1, RORA, RORB, RORC, RREB1, RUNX1, RUNX2, RUNX3, RXRA, RXRB, RXRG, SCRT1, SCRT2, SCX, SHOX, SHOX2, SIM1, SIM2, SIX1, SIX2, SIX3, SIX4, SIX5, SIX6, SMAD1, SMAD2, SMAD3, SMAD4, SMAD5, SMAD9, SMARCC1, SMARCC2, SNAI1, SNAI2, SNAI3, SOHLH2, SOX1, SOX10, SOX11, SOX12, SOX13, SOX14, SOX15, SOX17, SOX18, SOX2, SOX21, SOX3, SOX30, SOX4, SOX5, SOX6, SOX7, SOX8, SOX9, SP1, SP2, SP3, SP4, SP5, SP6, SP7, SP8, SP9, SPDEF, SPI1, SPIB, SPIC, SPZ1, SREBF1, SREBF2, SRF, SRY, STAT1, STAT2, STAT3, STAT4, STAT5A, STAT5B, STAT6, TAL1, TAL2, TBP, TBPL2, TBR1, TBX1, TBX10, TBX15, TBX18, TBX19, TBX2, TBX20, TBX21, TBX22, TBX3, TBX4, TBX5, TBXT, TCF12, TCF15, TCF21, TCF23, TCF3, TCF4, TCF7, TCF7L1, TCF7L2, TCFL5, TEAD1, TEAD3, TEAD4, TEF, TERF2, TET1, TFAP2A, TFAP2B, TFAP2C, TFAP2D, TFAP2E, TFAP4, TFCP2, TFCP2L1, TFDP1, TFDP2, TFDP3, TFE3, TFEB, TFEC, TGIF1, TGIF2, TGIF2LX, TGIF2LY, THAP1, THAP12, THRA, THRB, TLX1, TLX2, TLX3, TOPORS, TP53, TP63, TP73, TWIST1, TWIST2, UBP1, UNCX, USF1, USF2, VAX1, VAX2, VDR, VENTX, VSX1, VSX2, VTN, WT1, XBP1, YBX1, YBX2, YBX3, YY1, YY2, ZBED1, ZBTB1, ZBTB12, ZBTB14, ZBTB18, ZBTB3, ZBTB33, ZBTB4, ZBTB42, ZBTB47, ZBTB49, ZBTB6, ZBTB7A, ZBTB7B, ZBTB7C, ZEB1, ZFHX2, ZFHX3, ZFP42, ZFX, ZFY, ZHX1, ZIC1, ZIC2, ZIC3, ZIC4, ZIC5, ZKSCAN1, ZKSCAN3, ZKSCAN4, ZNF143, ZNF148, ZNF202, ZNF219, ZNF232, ZNF263, ZNF274, ZNF281, ZNF282, ZNF32, ZNF333, ZNF35, ZNF350, ZNF354C, ZNF384, ZNF410, ZNF423, ZNF524, ZNF589, ZNF652, ZNF683, ZNF691, ZNF713, ZNF740, ZNF75A, ZNF75D, ZNF76, ZNF784, ZSCAN10, ZSCAN16, ZSCAN26, ZSCAN4

Column: NIHMS2004230-supplement-Supplementary_Table_S11.xlsx-Fimbriae-gene
Genes (794): AHR, AHRR, AIRE, ALX1, ALX3, ALX4, AP5Z1, AR, ARID2, ARID3A, ARID3B, ARID3C, ARID5A, ARID5B, ARNT, ARNT2, ARX, ASCL1, ASCL2, ATF1, ATF2, ATF3, ATF4, ATF5, ATF6, ATF6B, ATF7, ATOH1, ATOH7, ATOH8, BACH1, BACH2, BARHL1, BARHL2, BARX1, BARX2, BATF, BATF3, BBX, BCL11A, BCL11B, BCL6, BCL6B, BHLHA15, BHLHE22, BHLHE23, BHLHE40, BHLHE41, BMAL1, BMAL2, BPTF, BRCA1, BSX, CBFB, CDC5L, CDX1, CDX2, CDX4, CEBPA, CEBPB, CEBPD, CEBPE, CEBPG, CEBPZ, CENPB, CIC, CLOCK, CPEB1, CREB1, CREB3, CREB3L1, CREB3L2, CREB3L3, CREB3L4, CREB5, CREM, CRX, CTCF, CTCFL, CUX1, CUX2, CXXC1, DBP, DBX2, DDIT3, DLX1, DLX2, DLX3, DLX4, DLX5, DLX6, DMBX1, DMRT1, DMRT2, DMRT3, DMRTA2, DMRTC2, DNMT1, DPRX, DRGX, DUX1, DUX3, DUX4, DUXA, E2F1, E2F2, E2F3, E2F4, E2F5, E2F6, E2F7, E2F8, E4F1, EBF1, EGR1, EGR2, EGR3, EGR4, EHF, ELF1, ELF2, ELF3, ELF4, ELF5, ELK1, ELK3, ELK4, EMX1, EMX2, EN1, EN2, ENO1, EOMES, EP300, EPAS1, ERF, ERG, ESR1, ESR2, ESRRA, ESRRB, ESRRG, ESX1, ETS1, ETS2, ETV1, ETV2, ETV3, ETV4, ETV5, ETV6, ETV7, EVX1, EVX2, FERD3L, FEV, FEZF1, FEZF2, FIGLA, FLI1, FOS, FOSB, FOSL1, FOSL2, FOXA1, FOXA2, FOXA3, FOXB1, FOXB2, FOXC1, FOXC2, FOXD1, FOXD2, FOXD3, FOXD4, FOXD4L1, FOXD4L3, FOXD4L4, FOXD4L5, FOXD4L6, FOXE1, FOXE3, FOXF1, FOXF2, FOXG1, FOXH1, FOXI1, FOXI2, FOXJ1, FOXJ2, FOXJ3, FOXK1, FOXK2, FOXL1, FOXL2, FOXM1, FOXN2, FOXN3, FOXO1, FOXO3, FOXO4, FOXO6, FOXP1, FOXP2, FOXP3, FOXP4, FOXQ1, FOXS1, FUBP1, GABPA, GATA1, GATA2, GATA3, GATA4, GATA5, GATA6, GBX1, GBX2, GCM1, GCM2, GFI1, GFI1B, GLI1, GLI2, GLI3, GLIS1, GLIS2, GLIS3, GMEB1, GMEB2, GRHL1, GSC, GSC2, GSX1, GSX2, HAND1, HAND2, HBP1, HDX, HES1, HES2, HES4, HES5, HES7, HESX1, HEY1, HEY2, HEYL, HHEX, HIC1, HIC2, HIF1A, HINFP, HIVEP1, HIVEP2, HIVEP3, HLF, HLTF, HLX, HMBOX1, HMG20B, HMGA1, HMGA2, HMX1, HMX2, HMX3, HNF1A, HNF1B, HNF4A, HNF4G, HOMEZ, HOXA1, HOXA11, HOXA13, HOXA2, HOXA3, HOXA4, HOXA5, HOXA6, HOXA7, HOXA9, HOXB1, HOXB13, HOXB2, HOXB3, HOXB4, HOXB5, HOXB6, HOXB7, HOXB8, HOXB9, HOXC10, HOXC11, HOXC12, HOXC13, HOXC5, HOXC6, HOXC8, HOXC9, HOXD1, HOXD10, HOXD11, HOXD12, HOXD13, HOXD3, HOXD4, HOXD8, HOXD9, HSF1, HSF2, HSF4, HSFY1, HSFY2, ID1, ID2, ID3, ID4, IKZF1, IKZF4, INSM1, IRF1, IRF2, IRF3, IRF4, IRF5, IRF6, IRF7, IRF8, IRF9, IRX1, IRX2, IRX3, IRX4, IRX5, IRX6, ISL1, ISL2, ISX, JDP2, JUN, JUNB, JUND, KDM2B, KLF1, KLF10, KLF11, KLF12, KLF13, KLF14, KLF15, KLF16, KLF2, KLF3, KLF4, KLF5, KLF6, KLF7, KLF8, KLF9, KMT2A, LBX1, LBX2, LCOR, LEF1, LHX1, LHX2, LHX3, LHX4, LHX5, LHX6, LHX8, LHX9, LIN54, LMO2, LMX1A, LMX1B, LYL1, MAF, MAFA, MAFB, MAFF, MAFG, MAFK, MAX, MAZ, MBD2, MECOM, MECP2, MEF2A, MEF2B, MEF2C, MEF2D, MEIS1, MEIS2, MEIS3, MEOX1, MEOX2, MESP1, MESP2, MGA, MITF, MIXL1, MLX, MLXIP, MLXIPL, MNT, MNX1, MSC, MSX1, MSX2, MTF1, MXI1, MYB, MYBL1, MYBL2, MYC, MYCL, MYCN, MYF5, MYF6, MYOD1, MYOG, MYPOP, MYRF, MZF1, NAIF1, NANOG, NANOGP8, NEUROD1, NEUROD2, NEUROD4, NEUROD6, NEUROG1, NEUROG2, NEUROG3, NFAT5, NFATC1, NFATC2, NFATC3, NFATC4, NFE2, NFE2L1, NFE2L2, NFE2L3, NFIA, NFIB, NFIC, NFIL3, NFIX, NFKB1, NFKB2, NFYA, NFYB, NFYC, NHLH1, NHLH2, NKX1-2, NOBOX, NOTO, NPAS1, NPAS2, NPAS3, NPAS4, NR0B1, NR1D1, NR1D2, NR1H2, NR1H3, NR1H4, NR1I2, NR1I3, NR2C1, NR2C2, NR2E1, NR2E3, NR2F1, NR2F2, NR2F6, NR3C1, NR3C2, NR4A1, NR4A2, NR4A3, NR5A1, NR5A2, NR6A1, NRF1, NRL, OLIG1, OLIG2, OLIG3, ONECUT1, ONECUT2, ONECUT3, OSR1, OSR2, OTP, OTX1, OTX2, OVOL1, PATZ1, PAX1, PAX2, PAX3, PAX4, PAX5, PAX6, PAX7, PAX8, PAX9, PBX1, PBX2, PBX3, PBX4, PDX1, PGR, PHOX2A, PHOX2B, PITX1, PITX2, PITX3, PKNOX1, PKNOX2, PLAG1, PLAGL1, POU1F1, POU2F1, POU2F2, POU2F3, POU3F1, POU3F2, POU3F3, POU3F4, POU4F1, POU4F2, POU4F3, POU5F1, POU5F1B, POU6F1, POU6F2, PPARA, PPARD, PPARG, PRDM1, PRDM16, PRDM4, PROP1, PROX1, PRRX1, PRRX2, PTF1A, PURA, RARA, RARB, RARG, RAX, RAX2, RBPJ, REL, RELA, RELB, REST, RFX1, RFX2, RFX3, RFX4, RFX5, RFX6, RFX7, RFX8, RHOXF1, RORA, RORB, RORC, RREB1, RUNX1, RUNX2, RUNX3, RXRA, RXRB, RXRG, SCRT1, SCRT2, SCX, SHOX, SHOX2, SIM1, SIM2, SIX1, SIX2, SIX3, SIX4, SIX5, SIX6, SMAD1, SMAD2, SMAD3, SMAD4, SMAD5, SMAD9, SMARCC1, SMARCC2, SNAI1, SNAI2, SNAI3, SOHLH2, SOX1, SOX10, SOX11, SOX12, SOX13, SOX14, SOX15, SOX17, SOX18, SOX2, SOX21, SOX3, SOX30, SOX4, SOX5, SOX6, SOX7, SOX8, SOX9, SP1, SP2, SP3, SP4, SP5, SP6, SP7, SP8, SP9, SPDEF, SPI1, SPIB, SPIC, SPZ1, SREBF1, SREBF2, SRF, SRY, STAT1, STAT2, STAT3, STAT4, STAT5A, STAT5B, STAT6, TAL1, TAL2, TBP, TBPL2, TBR1, TBX1, TBX10, TBX15, TBX18, TBX19, TBX2, TBX20, TBX21, TBX22, TBX4, TBX5, TBXT, TCF12, TCF15, TCF21, TCF23, TCF3, TCF4, TCF7, TCF7L1, TCF7L2, TCFL5, TEAD1, TEAD3, TEAD4, TEF, TERF2, TET1, TFAP2A, TFAP2B, TFAP2C, TFAP2D, TFAP2E, TFAP4, TFCP2, TFCP2L1, TFDP1, TFDP2, TFDP3, TFE3, TFEB, TFEC, TGIF1, TGIF2, TGIF2LX, TGIF2LY, THAP1, THAP12, THRA, THRB, TLX1, TLX2, TLX3, TOPORS, TP53, TP63, TP73, TWIST1, TWIST2, UBP1, UNCX, USF1, USF2, VAX1, VAX2, VDR, VENTX, VSX1, VSX2, VTN, WT1, XBP1, YBX1, YBX2, YBX3, YY1, YY2, ZBED1, ZBTB1, ZBTB12, ZBTB14, ZBTB18, ZBTB3, ZBTB33, ZBTB4, ZBTB42, ZBTB47, ZBTB49, ZBTB6, ZBTB7A, ZBTB7B, ZBTB7C, ZEB1, ZFHX2, ZFHX3, ZFP42, ZFX, ZFY, ZHX1, ZIC1, ZIC2, ZIC3, ZIC4, ZIC5, ZKSCAN1, ZKSCAN3, ZKSCAN4, ZNF143, ZNF148, ZNF202, ZNF219, ZNF232, ZNF263, ZNF274, ZNF281, ZNF282, ZNF32, ZNF333, ZNF35, ZNF350, ZNF354C, ZNF384, ZNF410, ZNF423, ZNF524, ZNF589, ZNF652, ZNF683, ZNF691, ZNF713, ZNF740, ZNF75A, ZNF75D, ZNF76, ZNF784, ZSCAN10, ZSCAN16, ZSCAN26, ZSCAN4

Column: NIHMS2004230-supplement-Supplementary_Table_S11.xlsx-Ovary-cluster
Genes (7): CRYBG1, DENND2B, ERF, ETV3, MMP11, SDCBP, ST7

Column: NIHMS2004230-supplement-Supplementary_Table_S11.xlsx-Ovary-gene
Genes (785): AHR, AHRR, AIRE, ALX1, ALX3, ALX4, AP5Z1, AR, ARID3A, ARID3B, ARID3C, ARID5A, ARID5B, ARNT, ARNT2, ARX, ASCL1, ASCL2, ATF1, ATF2, ATF3, ATF4, ATF5, ATF6, ATF6B, ATF7, ATOH1, ATOH7, ATOH8, BACH1, BACH2, BARHL1, BARHL2, BARX1, BARX2, BATF, BATF3, BBX, BCL11A, BCL11B, BCL6, BCL6B, BHLHA15, BHLHE22, BHLHE23, BHLHE40, BHLHE41, BMAL1, BMAL2, BPTF, BRCA1, BSX, CBFB, CDC5L, CDX1, CDX2, CDX4, CEBPA, CEBPB, CEBPD, CEBPE, CEBPG, CEBPZ, CENPB, CIC, CLOCK, CPEB1, CREB1, CREB3, CREB3L1, CREB3L2, CREB3L3, CREB3L4, CREB5, CREM, CRX, CTCF, CTCFL, CUX1, CUX2, CXXC1, DBP, DBX2, DDIT3, DLX1, DLX2, DLX3, DLX4, DLX5, DLX6, DMBX1, DMRT1, DMRT2, DMRT3, DMRTA2, DMRTC2, DNMT1, DPRX, DRGX, DUX1, DUX3, DUX4, DUXA, E2F1, E2F2, E2F4, E2F5, E2F6, E2F7, E2F8, E4F1, EBF1, EGR1, EGR2, EGR3, EGR4, EHF, ELF1, ELF2, ELF3, ELF4, ELF5, ELK1, ELK3, ELK4, EMX1, EMX2, EN1, EN2, ENO1, EOMES, EP300, EPAS1, ERF, ERG, ESR1, ESR2, ESRRA, ESRRB, ESRRG, ESX1, ETS1, ETS2, ETV1, ETV2, ETV3, ETV4, ETV5, ETV6, ETV7, EVX1, EVX2, FERD3L, FEV, FEZF1, FEZF2, FIGLA, FLI1, FOS, FOSB, FOSL1, FOSL2, FOXA1, FOXA2, FOXA3, FOXB1, FOXB2, FOXC1, FOXC2, FOXD1, FOXD2, FOXD3, FOXD4, FOXD4L1, FOXD4L3, FOXD4L4, FOXD4L5, FOXD4L6, FOXE1, FOXE3, FOXF1, FOXF2, FOXG1, FOXH1, FOXI1, FOXI2, FOXJ1, FOXJ2, FOXJ3, FOXK1, FOXK2, FOXL1, FOXL2, FOXM1, FOXN2, FOXN3, FOXO1, FOXO3, FOXO4, FOXO6, FOXP1, FOXP2, FOXP3, FOXP4, FOXQ1, FOXS1, FUBP1, GABPA, GATA1, GATA2, GATA3, GATA4, GATA5, GATA6, GBX1, GBX2, GCM1, GCM2, GFI1, GFI1B, GLI1, GLI2, GLI3, GLIS1, GLIS2, GLIS3, GMEB1, GMEB2, GRHL1, GSC, GSC2, GSX1, GSX2, HAND1, HAND2, HBP1, HDX, HES1, HES2, HES4, HES5, HES7, HESX1, HEY1, HEY2, HEYL, HHEX, HIC1, HIC2, HIF1A, HINFP, HIVEP1, HIVEP2, HIVEP3, HLF, HLTF, HLX, HMG20B, HMGA1, HMGA2, HMX1, HMX2, HMX3, HNF1A, HNF1B, HNF4A, HNF4G, HOMEZ, HOXA1, HOXA11, HOXA13, HOXA2, HOXA4, HOXA5, HOXA6, HOXA7, HOXA9, HOXB1, HOXB13, HOXB2, HOXB3, HOXB4, HOXB5, HOXB6, HOXB7, HOXB8, HOXB9, HOXC10, HOXC11, HOXC12, HOXC13, HOXC5, HOXC6, HOXC8, HOXC9, HOXD1, HOXD10, HOXD11, HOXD12, HOXD13, HOXD3, HOXD4, HOXD8, HOXD9, HSF1, HSF2, HSF4, HSFY1, HSFY2, ID1, ID2, ID3, ID4, IKZF1, IKZF4, INSM1, IRF1, IRF2, IRF3, IRF4, IRF5, IRF6, IRF7, IRF8, IRF9, IRX1, IRX2, IRX3, IRX4, IRX5, IRX6, ISL1, ISL2, ISX, JDP2, JUN, JUNB, JUND, KDM2B, KLF1, KLF10, KLF11, KLF12, KLF13, KLF14, KLF15, KLF16, KLF2, KLF3, KLF4, KLF5, KLF6, KLF7, KLF8, KLF9, KMT2A, LBX1, LBX2, LEF1, LHX1, LHX2, LHX3, LHX4, LHX5, LHX6, LHX8, LHX9, LIN54, LMO2, LMX1A, LMX1B, LYL1, MAF, MAFA, MAFB, MAFF, MAFG, MAFK, MAX, MAZ, MBD2, MECOM, MECP2, MEF2A, MEF2B, MEF2C, MEF2D, MEIS1, MEIS2, MEIS3, MEOX1, MEOX2, MESP1, MESP2, MGA, MITF, MIXL1, MLX, MLXIP, MLXIPL, MNT, MNX1, MSC, MSX1, MSX2, MTF1, MXI1, MYB, MYBL1, MYBL2, MYC, MYCL, MYCN, MYF5, MYF6, MYOD1, MYOG, MYPOP, MYRF, MZF1, NAIF1, NANOG, NANOGP8, NEUROD1, NEUROD2, NEUROD4, NEUROD6, NEUROG1, NEUROG2, NEUROG3, NFAT5, NFATC1, NFATC3, NFATC4, NFE2, NFE2L1, NFE2L2, NFE2L3, NFIA, NFIB, NFIC, NFIL3, NFIX, NFKB1, NFKB2, NFYA, NFYB, NFYC, NHLH1, NHLH2, NKX1-2, NOBOX, NOTO, NPAS1, NPAS2, NPAS3, NPAS4, NR0B1, NR1D1, NR1D2, NR1H2, NR1H3, NR1H4, NR1I2, NR1I3, NR2C1, NR2C2, NR2E1, NR2E3, NR2F1, NR2F2, NR2F6, NR3C1, NR3C2, NR4A1, NR4A2, NR4A3, NR5A1, NR5A2, NR6A1, NRF1, NRL, OLIG1, OLIG2, OLIG3, ONECUT1, ONECUT2, ONECUT3, OSR1, OSR2, OTP, OTX1, OTX2, OVOL1, PATZ1, PAX1, PAX2, PAX3, PAX4, PAX5, PAX6, PAX8, PAX9, PBX1, PBX2, PBX3, PBX4, PDX1, PGR, PHOX2A, PHOX2B, PITX1, PITX2, PITX3, PKNOX1, PKNOX2, PLAG1, PLAGL1, POU1F1, POU2F1, POU2F2, POU2F3, POU3F1, POU3F2, POU3F3, POU3F4, POU4F1, POU4F2, POU4F3, POU5F1, POU5F1B, POU6F1, POU6F2, PPARA, PPARD, PPARG, PRDM1, PRDM16, PRDM4, PROP1, PROX1, PRRX1, PRRX2, PTF1A, PURA, RARA, RARB, RARG, RAX, RAX2, RBPJ, REL, RELA, RELB, REST, RFX1, RFX2, RFX3, RFX4, RFX5, RFX6, RFX7, RFX8, RHOXF1, RORA, RORB, RORC, RREB1, RUNX1, RUNX2, RUNX3, RXRA, RXRB, RXRG, SCRT1, SCRT2, SCX, SHOX, SHOX2, SIM1, SIM2, SIX1, SIX2, SIX3, SIX4, SIX5, SIX6, SMAD1, SMAD2, SMAD3, SMAD4, SMAD5, SMAD9, SMARCC1, SMARCC2, SNAI1, SNAI2, SNAI3, SOHLH2, SOX1, SOX10, SOX11, SOX12, SOX13, SOX14, SOX15, SOX17, SOX18, SOX2, SOX21, SOX3, SOX30, SOX4, SOX5, SOX6, SOX7, SOX8, SOX9, SP1, SP2, SP3, SP4, SP5, SP6, SP7, SP8, SP9, SPDEF, SPI1, SPIB, SPIC, SPZ1, SREBF1, SREBF2, SRF, SRY, STAT1, STAT2, STAT3, STAT4, STAT5A, STAT5B, STAT6, TAL1, TAL2, TBP, TBPL2, TBR1, TBX1, TBX10, TBX15, TBX18, TBX19, TBX2, TBX20, TBX21, TBX22, TBX3, TBX4, TBX5, TBXT, TCF12, TCF15, TCF21, TCF23, TCF3, TCF4, TCF7, TCF7L1, TCF7L2, TCFL5, TEAD1, TEAD3, TEAD4, TEF, TERF2, TET1, TFAP2A, TFAP2B, TFAP2C, TFAP2D, TFAP2E, TFAP4, TFCP2, TFCP2L1, TFDP1, TFDP2, TFDP3, TFE3, TFEB, TFEC, TGIF1, TGIF2, TGIF2LX, TGIF2LY, THAP1, THAP12, THRA, THRB, TLX1, TLX2, TLX3, TOPORS, TP53, TP63, TP73, TWIST1, TWIST2, UBP1, UNCX, USF1, USF2, VAX1, VAX2, VDR, VENTX, VSX1, VSX2, VTN, WT1, XBP1, YBX2, YBX3, YY1, YY2, ZBED1, ZBTB12, ZBTB14, ZBTB18, ZBTB3, ZBTB33, ZBTB4, ZBTB42, ZBTB47, ZBTB49, ZBTB6, ZBTB7B, ZBTB7C, ZEB1, ZFHX2, ZFHX3, ZFP42, ZFX, ZFY, ZHX1, ZIC1, ZIC2, ZIC3, ZIC4, ZIC5, ZKSCAN1, ZKSCAN3, ZKSCAN4, ZNF143, ZNF148, ZNF202, ZNF219, ZNF232, ZNF263, ZNF274, ZNF281, ZNF282, ZNF32, ZNF333, ZNF35, ZNF350, ZNF354C, ZNF384, ZNF410, ZNF423, ZNF524, ZNF589, ZNF652, ZNF683, ZNF691, ZNF713, ZNF740, ZNF75A, ZNF75D, ZNF76, ZNF784, ZSCAN10, ZSCAN16, ZSCAN26, ZSCAN4
